Paper: PMC6309586
Gene lists read by software from the paper's tables and supplementary files (Rummagene). Names were converted to human gene symbols, whatever the organism studied; row order is not kept.

Column: NIHMS1509230-supplement-2.xlsx-Supplementary_Table_4-Unnamed_2
Caption: and resolved the breakpoint of one end of the insertion for the remaining 1,246 (**Supplementary Table 1**)
Genes (286): ABCG2 ACTR3 ADAMTS12 ADAMTS20 ADAP1 ADCY8 ADGRB1 AK5 AKT3 ALDH7A1 ANK2 ANKLE2 ANKRD26 ANKRD30A ANKRD30B ANKRD30BL ANO5 AP3S1 ARHGEF18 ARHGEF26 ARHGEF28 ARMC9 ASB5 ASTN2 ATP2B2 BAZ2B BOD1 C10orf67 C2orf80 CACNA1C CADM2 CALB2 CAMK1D CAPN8 CATSPERB CCDC63 CCNB3 CD109 CD163L1 CD99 CDH10 CDH4 CEP131 CEP44 CFAP298 CIITA CIROZ CLEC17A CLVS1 CNBD1 CNR2 CNTN6 CNTNAP2 COL5A1 CPNE8 CUX1 DAAM2 DAB1 DCC DCDC1 DGKB DGKI DHRSX DLC1 DLGAP4 DMD DNAI7 DNTTIP2 DRC4 DTNB DUX4 EIF3H EIPR1 ELMO1 EMC10 ENTREP2 EPHA8 ERC1 ETHE1 EYS FAM163B FAM234A FAM53B FAM8A1 FAT3 FHOD3 G3BP2 GABBR2 GABRA5 GALM GALNT10 GFRA2 GNAI1 GOLM1 GPA33 GPR158 GRID1 GRID2 GRIN2A GRIN3A GRK1 GRM4 GTPBP6 GXYLT1 HDGFL2 HHAT HLA-DQA1 HLA-DQB1 HLA-DQB2 HLA-DRB5 HNF4A IFT81 INPP5A INPP5D INVS JAKMIP1 KAZN KCNIP4 KCNK3 KCNN3 KCNQ2 KCTD8 KDM6B KIF26B KIR2DL1 KIR2DL3 KIR2DL4 KIR3DL1 KIR3DL2 KIRREL3 KSR1 LDLRAD3 LINGO1 LPA LUZP2 MACROD2 MALRD1 MAP9 MBNL2 MCC MCF2L MEGF11 MEIOB MEIS3 METTL21C MFSD8 MGAT4A MGAT4C MOGAT2 MSRA MTUS2 MUC12 MUC16 MUC19 MUC3A MUC6 MYO16 MYO18B MYO7A MYRIP NAALADL2 NCAM2 NCF4 NCKAP5 NFATC2 NFATC3 NFIA NGEF NINL NKAIN2 NPEPL1 NRDC NSRP1 NTM NUTM1 OGDHL OLFM1 OPCML OPRM1 OR2T10 OR8U1 OR9G1 PABPC1 PCCA PCED1B PDE10A PDE2A PEPD PGBD5 PHACTR1 PIAS4 PIK3R6 PKNOX1 PLAAT2 POU2F3 PPFIA1 PPP2R5A PPP3CA PPP4R1 PRKAR1B PRKN PSPH PTGES3 PTPN14 PTPRD PTPRK PTPRN2 PXDNL RAB37 RAB38 RABGAP1L RAD51B RAD54L2 RCVRN RFX3 RGN RGS7 RIC3 ROBO1 RPS6KA2 RPTOR RTL4 RTN4R RUFY4 RUSC2 RXRA RYR3 SCAP SCOC SEC14L1 SEL1L2 SENP7 SERPINA1 SGCD SHC2 SLC16A10 SLC22A2 SLC24A2 SLC25A26 SLC25A5 SLC39A11 SLC39A9 SLC5A10 SLC6A6 SMAD2 SMOC2 SMYD3 SNTG2 SPATC1 SPEF2 SPTLC3 STK32B SUSD4 SYNDIG1 SYNE3 TAFA5 TAS2R19 TAS2R31 TAS2R43 TENM3 TG TMBIM4 TMCO4 TMEM132D TMEM167A TMEM68 TNFRSF10D TNKS TNR TOX2 TPPP TRAPPC12 TRPM2 TTC29 UBE2QL1 UGT8 UNC13C VAV3 WDR25 XIRP2 ZBTB41 ZDHHC11B ZMAT4 ZNF488 ZNF648 ZNF729
